Paper: PMC10559536 (part 9 of 9)
Gene lists read by software from the paper's tables and supplementary files (Rummagene). Names were converted to human gene symbols, whatever the organism studied; row order is not kept.

Column: 12864_2023_9663_MOESM3_ESM.xlsx-lps24vslps2-expressed_nGene
Genes (2069): THBS2, SRF, HEXA, ADAM19, ITGAL, PRKCZ, CCR7, USP25, LSM3, METTL6, DEFB1, MRAS, STAT6, GMFG, CD180, DGLUCY, HLA-DPB1, DHRS4L2, RAD18, TAF4, LRRC32, FRS2, TNNC1, ARFRP1, TNFRSF10A, SAMSN1, IFIH1, RYR1, PIEZO1, TNFSF15, CCL20, EDA, NUBPL, CELSR1, ZBTB46, GRPR, PLXND1, TNF, QRFP, THNSL2, WDR26, MINK1, ARSG, KLF4, SACK1G, WIPI2, UCKL1, SEPTIN10, TECR, VPS9D1, TBC1D14, PLA2G4A, MRPL28, COPG1, ZDHHC8, FBXO44, SQSTM1, GADD45GIP1, TAB2, GLB1, ZBTB17, PSMF1, CD300LB, TMEM109, STAB1, CCDC12, PLEKHA6, CYP1B1, OPN3, SUPT3H, UCP3, VDAC2, MOGAT1, NDRG3, EFR3A, NSMCE2, RCBTB2, RETREG2, ENGASE, ATP2B4, SART1, UBAC2, SCPEP1, MAPK1, LANCL2, MVB12B, EFNA3, MDGA1, PIK3R6, TRIM3, JMJD1C, ADAMDEC1, CD36, PTPN2, FNBP1, CHMP1B, KIF3C, MRPL33, CLEC19A, LHPP, TXN, PPM1H, C5orf15, PIM1, KRT7, OXER1, SHMT1, PHB1, AOAH, ZNF593, ZNF438, NECTIN1, ISG15, STMN1, TNFRSF1B, SMC2, EEPD1, LIAT1, INPP5D, GEMIN8, IL31RA, CDC42BPB, NTN1, IFITM3, NCR3LG1, INPP5A, C12orf42, AP1M1, POC5, DLG1, FAM20A, FOS, ALDH3B1, MMD, MT1M, LRRC20, CLMN, SMTNL2, BCLAF1, DMXL1, SULF2, STX4, SIPA1L3, MT1E, PAN3, SGMS1, ZNF641, ZFP14, FCER1G, SYNGR2, OGDH, YJU2B, CETN3, RHOU, FGL2, SRSF5, QSOX2, MXD1, FUT7, DLST, MARVELD1, SCX, PICK1, SPNS3, RET, TMEM44, ARL2BP, SGPP2, CIMAP1B, MERTK, PUM1, NRIP3, CCR5, RAPGEF1, ANKRD24, CAMK2G, PIK3CG, LEP, CEMIP2, BPHL, KLF13, ABAT, H4C5, MAPK9, MIDEAS, FUZ, CRTC3, ALOX5, PYROXD2, TMSB4X, COA7, CD300C, FIS1, MSMO1, NT5C2, DLEC1, EEF1AKMT4, PREX1, ZBTB7A, ABTB1, GFOD1, RALGDS, ITGAV, RARB, FEM1C, PPP1R7, MARCKSL1, FOXK1, MYLK, STK17B, H1-2, CTIF, PPP1CC, FHOD1, RNF121, C1orf21, MYO9B, TBC1D10A, PYGL, RFX8, MORF4L1, EPHB3, MAL, TRDMT1, PML, HOXB4, BOD1L1, TPCN1, ALDH2, PNKD, LMAN1, DNAJC7, CRABP2, ARHGAP26, ZNF175, SLC2A6, RAVER1, SFXN5, POR, RPS6KA2, MAPKAPK3, ACSF2, CCDC69, XCR1, PIP5K1C, MX2, TXNDC11, TNFSF9, TTLL11, TCF25, PHF20, PHLDB1, ST14, GRAMD1A, GRAP2, EIF4EBP3, MAPK7, KCNE3, DNAJA4, CYBB, SPTLC1, F11R, RAI1, H4C6, CD9, SLC44A1, MMP19, AFAP1, NUBP1, GZMB, FMNL2, PREP, AGPAT3, DTNB, ST3GAL2, PPM1F, APOL6, CHTF8, MT2A, MEX3D, NLRC5, GRIN3B, SSH2, CRACR2A, ARL4D, SMAD4, SPACDR, ST3GAL1, PAM, TMEM127, TESPA1, GCSAML, POLD4, GCH1, IL2RB, ZBTB43, SMARCA5, ALYREF, PLEK, LAMA3, PTK2, PTP4A2, SH3PXD2B, DLGAP4, SMYD3, TRPM4, H2BC5, STK40, UBR5, LRMDA, UPP1, PMAIP1, PPP1R3F, VASH1, MT1A, NRIP1, PDPK1, ERCC6, ILDR1, TBC1D16, SRGN, LMF2, CNTRL, NECTIN4, EPB41L3, NIPAL1, GDPD5, LTBP2, LCP2, GFPT2, INTS7, SLC25A19, PMFBP1, EIF2B2, LDAF1, PAXX, FYB1, ATG7, TMEM163, CD300LF, THEM4, MAD1L1, ABHD10, SELENOW, RTN4, LARS2, BLCAP, TPM1, MNS1, TBC1D8, VMO1, MAPKAPK2, OSBPL5, BCL2L14, CA12, TEX264, TLE3, IDO2, AGAP3, GPR183, CEP85, PLAGL1, CTPS2, UPF2, CREG1, WAS, IFT27, AGPAT4, IFFO2, SFPQ, PACSIN2, PSMD13, DNAJC6, CDK5RAP3, INPP5F, SORL1, NAA25, RAB35, PDLIM5, SLC24A4, SP110, HACD4, PIP4K2A, TECPR2, UBE2D1, MARCKS, GALNT2, RMI2, PHF7, C17orf67, DDX1, DTNA, MMP14, FCAR, RTN4R, SERPINH1, ELK3, SPI1, UBASH3B, EDNRB, CLEC1A, SH3BP5, TCF20, SVIL, FCRL1, VPS13D, MALT1, PDIA3, CXCL1, RIN2, RIMS3, IFT22, MARCHF1, ENTR1, LPAR3, RASGEF1B, TMEM268, FMN1, HCK, JOSD1, EXTL3, DGKZ, STN1, SPIDR, IFNAR2, ITGA10, CDKN1C, BCAT1, LMBRD1, CLSTN1, SLC75A1, CD37, DTNBP1, FGD5, B4GALT5, ADA2, TNRC18, EIF5A, STIM1, CLU, CD244, GNAI2, TRIO, IDO1, HSBP1, MGLL, JAK3, TAMM41, HELB, ZNF385A, DNAH17, TTLL4, STOML1, MLEC, CAB39, BOLA1, RPL13, CREB5, MT1H, RAMP1, NRDE2, FAM53A, PCID2, BRD9, POLR3H, DBF4, VPS16, FEM1B, PDE9A, GPX4, MAX, VMP1, SAPCD2, ORAI2, NIBAN2, DEAF1, CBX8, TTC7A, EVI5L, TOP2B, PECAM1, PEDS1, SLA, BCOR, AP5Z1, PPARA, MOB3B, SIGLEC9, CCSER2, ABCG2, ZNF341, VCL, CHSY1, CACNB1, PPARD, PTMA, SMYD4, SH3GL1, BAIAP2L1, MTCL2, TCF7L2, SQOR, LDB1, E2F3, SPECC1, LRRC8A, SRPK1, POLR2M, BTG2, MS4A4A, TAGAP, MARCHF9, MT1F, TBCD, TGOLN2, AURKAIP1, RERE, IRAG1, VCAN, LRGUK, TRIM24, RUVBL2, FTH1, TRNP1, JAK2, CYSLTR2, SLC38A6, CCNF, TMEM273, PXYLP1, RNASE1, TPST2, ECSIT, F2RL1, ZNF704, SMAP2, PRDM11, TRPS1, TCAF1, NCKAP5L, ARHGEF10L, WWOX, HK2, NADK2, STARD9, THEM6, TBX6, RCC2, REXO4, SERINC2, SENP6, DIS3L2, ITSN2, PHF20L1, DCUN1D4, TULP2, SLC16A5, FOXJ3, CARD8, TRIP10, TENT4A, RUBCNL, FBRSL1, RIC8B, ATP1B2, SDHC, KCNK5, BTBD19, SMOX, SLC45A4, MCOLN2, TMEM91, CMTM3, APC, MCRIP1, APP, SPOP, LDHB, MANBA, NEK6, CROCC2, ATAD3B, ZBP1, TRIM8, SLC7A1, ADGRB1, MICALL1, PAX8, EGR4, MIF4GD, PLB1, RRP12, DGAT1, CEACAM3, NPLOC4, IL12A, SLC20A1, PLIN3, PDCL3, KLF2, MAP4K4, PARL, GRK2, PPM1D, RYBP, CAMK1D, STK10, SCAMP2, SH3BP4, ECHDC2, HLX, CCL2, FRY, PTAFR, MARK3, GABRR2, PIK3CB, RNPEP, NFATC2, PTPRU, TADA3, ABCA1, PRKAG2, CYB561D2, OCIAD2, TULP4, ATG16L1, HIPK2, RPE, NPL, FCN1, CDK5RAP1, GNPTG, GRB2, CAMTA1, BCL3, DRAM1, MAFB, YRDC, PIERCE2, DERL1, NFIA, HRH2, IL16, ATF7IP, ZNF257, CYP2R1, TRPV4, LCMT1, TIAM1, UCK2, UAP1L1, TMEM258, BTN2A1, DOK3, NSUN6, SYNGR1, FAM229B, LETM1, ELMO1, PPP1R26, TNNI2, DNAJC1, STK25, LGALS3BP, SLC7A11, SSH1, CDPF1, TSPOAP1, IL4R, CPM, ATP8B4, SUSD1, ARHGAP32, TRABD, CCND3, ECE1, MACF1, COL13A1, LRRFIP1, POMZP3, XKR6, PPP6R2, LETM2, ERRFI1, SLC35E2B, ALDH1A2, PXN, NVL, SH2B1, IQSEC1, GNA15, LRRK2, DRC10, STIL, FKBP5, PHETA1, ALDH5A1, PRPF40B, CES1, CDKN1A, PHACTR1, PIWIL4, MYLK4, FYN, ZNF765, CST3, NISCH, MT1X, CDH23, ZFP92, SLC9A1, ADAM17, CDCP1, PTGER2, SLC12A7, NFYC, BTBD3, SYNC, BEST1, IFIT1, H6PD, IL13RA1, ZNF219, H2AJ, ORM1, FOXN3, SACK1E, AP5B1, IL12B, EHBP1L1, CSF1R, ZFP36L1, C2CD3, DNAH11, CYB561A3, PI3, CPVL, UBE2F, RBMXL1, SUN2, ASIP, ZFPM1, RAD17, ZFR, TOP6BL, LRCH1, PRR5, MCOLN1, RPS6KA1, DUSP10, RPS6KC1, PLEKHB2, WDR17, PTCH2, SMAD6, GM2A, KIAA0753, CDK11B, LRRN3, TTC23, ZNF736, FAR2, SP2, SLC39A10, SYNE1, JADE3, COMMD9, TIPE1, DNA2, DGKH, MACROH2A1, TBC1D1, CNBD2, ZC3HC1, ABRAXAS1, CNN3, PSMG3, MRPS6, SH3BP1, OPA1, DYNC2H1, HERC2, DNPEP, TPM2, TTF2, FLVCR2, COL23A1, GDF15, MAP1LC3A, PSTPIP1, MYO1F, GPR174, LY75, ESYT2, QKI, RASSF2, SIDT2, WHRN, STX1A, PRUNE2, CYRIB, MAFA, VRK1, MTMR10, NDUFA10, EIF3I, ATP8B2, ARMC9, CRY2, PLD6, SPATC1, SEMA4B, CRYGS, NCLN, TEX261, NAP1L1, HAPSTR1, RAVER2, PRKCH, VSIR, OLFML2B, APCDD1, PTPRC, GALNT12, UBXN11, GRAMD1B, SYNJ2, PLCL2, MYEOV, RWDD1, SLC15A4, DOCK5, SLC25A37, REL, GAB2, PANX2, PI4KA, RACGAP1, ANKRD44, ATP10A, KIAA0040, NOD1, RUVBL1, IL1R1, GPNMB, INPP4A, PDE4A, GPR141, C21orf91, MPZL1, RAD23B, NACC2, TP53RK, FAM13A, ZNF331, AAMP, RHBDF2, EGLN3, AKR1E2, OSBPL2, SP1, S100A10, TSPAN15, TRMT6, ARID1A, ZNF724, NFATC1, CALML4, GPR68, SMUG1, ABR, CD14, TFAP2E, PLAU, GLDN, STARD4, CCL1, DHX58, ADTRP, TM9SF4, CMTM7, RNF115, RPL18A, NFKBID, SMG6, EEIG2, FHIT, CCDC14, EPHB2, MANBAL, GPR153, FRMD3, PALD1, BPNT2, YES1, NR4A1, SUPT4H1, TMEM255B, ISOC2, PPA1, VAMP5, CRTC1, XPO6, KLF9, FGGY, PDGFRL, CAMTA2, MAML2, TMEM81, MAVS, BRAF, UQCC1, RHCG, GYPC, DNAJC17, CCDC71L, SLC29A1, TMEM63B, VPS53, CMTR2, MAP1LC3C, SLAMF7, HK3, SH2B2, ITGB8, H4C11, RAC2, LCK, CTNNBIP1, RECQL4, ATPAF2, EPHB1, IGF1, CEP295NL, RFX2, KDM6B, RAP1B, TMEM51, IST1, ARPC1B, KCNAB2, AVPI1, SAMD4A, SNX19, JUP, MYC, FGD2, UBE4A, SLC7A7, SPATA6, ARMC12, CACNA2D4, FAM20C, MAP3K21, RMP64, CD163, TCIRG1, CLEC11A, PTMS, CTDSP1, CABIN1, LRP3, FAHD2A, SEMA4D, SLC11A1, TNFRSF18, AMDHD1, KANSL1, TAF15, PFKFB2, PLEKHO2, SLC37A1, NCKAP1L, PDE4B, MRPL35, E2F2, RUSC2, HSH2D, TLCD3A, TRAPPC9, LRRC8C, MID1IP1, CCL4L2, RCAN2, AIM2, EBF1, SIGLEC15, BIN1, TRIP4, RING1, TMEM138, SAMM50, CDCA5, CCDC22, DUSP8, CORO1C, RANBP6, AACS, DOCK8, JAG2, PTPN1, LRRC56, MAP3K13, ZFP1, EIF4B, DPYSL3, PLA2G7, WDR37, LEMD2, ARHGAP24, DIRAS1, NUP62, DOCK10, CFLAR, UST, RHOG, ABTB3, DENND3, CYP19A1, NDUFS4, WDR59, YJU2, GNPDA1, AHRR, CDC14A, NCOR2, DYNLT5, GPRIN3, CPQ, TMEM80, CENPQ, KCTD17, OSBPL10, KSR1, PEX11G, PPIF, MAP3K4, DUSP12, ASCC2, FMNL3, C4B, CST7, NDUFS8, SCARB1, IZUMO1, TRPM2, NSL1, GFRA2, FXYD5, BATF3, CCDC154, COXFA4, DYRK2, HPN, KBTBD11, CDK3, ELL, TMEM54, TBC1D4, SCN9A, DHX34, DENND10, TPX2, ST3GAL4, B3GNT5, GSTO1, RUNX1, MAP3K8, PGS1, ZC3H12D, LRRC27, F3, PKN1, MRPS24, CLSTN3, MARF1, EFNA5, ZBTB40, NR4A2, MNAT1, ALK, ZC3H3, TCTN1, ZSCAN32, TUBGCP6, MEIKIN, ZNF414, PYY, KRTCAP2, SLC35D4, S100A2, DNTTIP2, NFE2L2, OAF, TSC22D3, NDST1, PAQR8, PSAP, HMG20A, SOD1, SH3KBP1, SDHB, MYBL2, PLXNC1, IL10, ADAM15, ACAT2, PKP2, KYNU, POLR2H, KIF13B, STARD5, TXNDC12, FIGNL1, ENG, LPP, PLEKHG4, ATP13A3, CD84, RHBDD3, SLC39A3, RAB11FIP4, ARK2N, MKNK2, INHBA, RPN2, AKNA, RTCB, FNDC3B, ANKRD13D, NUPR1, OLR1, DAGLB, MRPL53, CMAS, FANCC, TBL2, RAP1GAP2, LILRB1, SMAD7, MSH6, CLTCL1, SIGLEC12, SUPT6H, ZSCAN20, MARK2, RIPOR1, SNN, MUL1, ZGLP1, MED15, TMEM176A, MGRN1, PTRHD1, CCDC124, BNC2, AP4E1, IFT122, APOL2, BMAL1, HSD17B7, SHTN1, CYP7B1, NDUFV1, PHACTR2, SLC36A1, SF3B2, HTR7, PIGR, DAB2, TPM4, KAZALD1, GTF3C3, VAV1, SEMA7A, SLC2A14, LONRF3, TBXAS1, OAT, GPR18, RBM47, GPT2, IL10RA, FZD9, DUSP29, BOD1, ZNF814, TRIM37, PPIE, HDAC4, VAV3, MICAL2, GOT2, TCF4, PTPRE, CLEC6A, TGFB2, CAVIN3, RABAC1, CAMK1G, DPP9, CLN5, CPED1, ITPR2, SLC6A6, ADAP2, NEURL3, PTPN6, FRG1, SCMH1, HDIP1, EIF3B, ABHD12, DHX57, SLC19A1, KCNQ1, SOCS3, COL4A2, VGLL4, SLC37A3, WDR3, NPC1, RHOQ, SHKBP1, RASSF5, CRIP1, TYROBP, DDX56, PPP5C, PITX1, RAD51B, G2E3, PLAC8, ANKRD2, ZNF541, KLF12, AGPAT5, ZNF239, LIMD2, CERS4, MRTFA, DYNC1LI2, OGFRL1, PLEKHB1, DDX3X, PITPNC1, CHD2, ARC, SLC23A2, RBPJ, MLPH, HVCN1, HLA-DOA, LRRC1, PSMA6, EVI2B, TTK, OLFML3, DCP1B, HLA-DRB1, HIVEP3, PHLDA3, CXCL9, DHX8, AKTIP, H3C10, OTUB2, TMEM94, TNRC6C, RALGAPA2, BCL7A, HIVEP1, PHTF2, ABCC4, NLRP2, TMSB10, MED13L, NRP2, JAZF1, PRKAR1B, MRPS25, PCOLCE2, KIAA0930, S100A8, GCNT2, FADS3, TBC1D22A, OASL, VAC14, TXNRD3, RELB, AMPD2, MS4A6E, H3-3A, P2RX7, CCDC163, DOCK2, APLF, SEC62, TRIB1, CAD, BCAR3, GLIPR1, CROCC, FNDC3A, TLN1, ANAPC2, FCGR2A, LAMC1, IRF4, AGTPBP1, LYRM4, GPX3, STRN4, MARK4, TMEM45A, ETFA, PPT1, FAM124A, WNT5A, LY6E, ARHGDIB, ABCG1, DNAJB6, KLHL25, SCNM1, S100A11, MAP3K6, LARGE1, ZDHHC1, TMEM204, SPTBN1, MEGF6, PGBD1, PAN2, CHST10, TGFBI, TNFSF8, IFIT2, UTRN, MOB3A, RPH3AL, IRAK1, ADAT2, SLC43A3, DDX27, MICAL3, ELAC2, HSD17B12, RPF2, CLPB, FAM53B, NELL2, IREB2, PACC1, UNC13A, ZNF583, ZBTB21, GSAP, KIAA0825, EPB41L1, ARHGEF11, ZNF710, SMAD3, POLR1A, NUCB1, AMPD3, KHNYN, PRDM2, BRF2, ANKRD11, POFUT2, TXLNB, ADAP1, H4C9, EIF1, DPYD, OTOF, CD82, KIF17, COPS9, UBE2G2, PTP4A3, TEP1, TCFL5, RARS1, SLC8A1, CHCHD6, MON1A, ITGA11, ZBTB48, CNNM4, MTSS1, SLFN11, COX7A2, NSFL1C, TRIOBP, ARHGAP22, YWHAH, GSS, EHF, SEMA6B, CRABP1, TIMP2, PDGFC, UBE2E2, SLPI, C3AR1, HDAC7, TPK1, ABHD6, RPP25L, BAIAP2, ZC3H18, TC2N, FANK1, MTHFS, ENC1, RABL3, KIF16B, NAA20, CTSL, IPCEF1, ACE, IL17RA, AOC1, ACSL3, TBL1XR1, TGM2, NR1D1, SCCPDH, CORO7, RCAN1, S1PR4, FOXC1, PPP1R17, PRNP, FKBP15, NDUFV2, LSM6, FANCL, HEG1, SLC1A2, ARMC6, FPR3, C6orf136, NR4A3, H1-3, ANKEF1, MYOF, CARMIL1, SMARCC1, H4C12, ANXA6, PTGS1, GLCE, ZSCAN18, SLC1A5, PSMB1, TNFRSF8, ZBTB16, RALGAPB, HIKESHI, FOSB, MATK, MRPS23, RAB27A, RAB31, MYH9, ZNF136, CAPG, NUDT6, TRAF6, CYTH4, SMIM20, THRAP3, EBNA1BP2, LPIN1, TBC1D24, NINJ2, KIFC3, SH3BP2, ACTR3C, LASP1, POP4, ZMIZ1, KLF10, PDLIM1, ZEB2, CDK18, PALM2AKAP2, BACH2, FAHD1, ST3GAL5, FECH, DSE, RPN1, HK1, LIMD1, PLXNA2, NEU3, SMIM30, ASAP1, BAHCC1, GPA33, TLR10, GNLY, P2RY6, ETV6, FAHD2B, DMAP1, ZNF444, LRPAP1, ATXN10, IKBKE, HARS1, C1orf53, CD300A, BCAT2, KIAA0513, ZNRF1, PPP1R15A, TMCC3, EIPR1, CHIT1, ADSS1, ADD3, TK2, CYTL1, CSF2RB, HM13, PIP, HAVCR2, PLEKHO1, CACNA2D2, CEP170, NTMT1, KAT8, TANK, CDC34, EXD3, ZNF251, TTC7B, SMIM12, AP3S2, CXXC5, YKT6, BMAL2, SLC46A1, APBB1IP, TMEM176B, CMIP, HPSE, SPATA2, GRAMD4, FCHO2, THNSL1, ARHGEF2, PHTF1, CALCOCO2, DNAJB12, SPINT2, UBE2I, PRXL2A, CDK10, ZMIZ2, RASGRP1, LSM4, PIM3, ADCY3, SIGLEC10, EPRS1, PDHX, PPP1R13B, FTCDNL1, LIMK1, SUB1, ITPK1, APOC1, NLN, SPAG9, USP47, MT1G, TAS2R60, TBPL1, H2BC13, DYRK1A, CD40, CSK, MSI2, PROS1, ARHGEF19, PYCR1, PDCD11, DSC2, FCSK, TRABD2A, RGS3, MBP, MEIS3, PI4KB, PPP1R18, GYS1, PTPN22, POMC, LIF, ADGRE5, CCL3, GAA, ABCC3, ATP11A, IL19, ANO6, CRTAP, SSBP3, EREG, ITM2B, NEDD9, ANGPTL4, IDS, TLE4, MMP9, EVA1B, ACTN2, FCGRT, TNS3, KLF6, SUGP2, DAGLA, VPS4A, CTSB, CD86, AKAP10, CYGB, ZNF395, PFDN1, NKAPL, PLEC, CRYBG1, MIER2, PARVB, HIP1R, C1orf216, TTYH3, SOCS7, CHRNB1, NCEH1, METTL27, SGTA, TACC1, CLN8, GPSM1, STXBP1, XPO7, OXTR, LAP3, PPP4R1, FAM3D, AKAP13, ASCL2, PAG1, PDSS2, ZC3HAV1L, SLC38A1, SDK2, CFAP44, CMTR1, PADI2, FAM43A, ERCC4, RHBDD2, MBIP, HHAT, URB2, ZNF316, IFNGR1, HSPB1, GSE1, CEP131, CLASRP, SNX20, SCARF2, HLA-DQB1, LRP5, TARBP1, EHHADH, VAMP8, BSDC1, SPAG4, ADNP, SGPL1, ATP9B, ME1, MLLT1, MDM4, COLGALT1, ZMYND8, POMGNT1, NKG7, ARL6IP5, CLEC7A, CD6, PROSER2, GPR157, RGS12, FAM78A, ABCB1, SRRM1, TDRD9, CYTH1, ACTR2, FCN2, SMC6, CD300H, ATXN1, AGRN, HEBP1, MRO, DNTTIP1, ANPEP, ZBTB38, STAT4, RBMS1, PLXNB2, ADA, TMEM52B, ZNG1F, FILIP1L, NPM1, SMARCE1, EHD2, BATF2, PHF19, AMFR, TASOR2, CAVIN1, KIF1C, SRA1, REXO1, SLC2A1, STARD8, RELT, CLCN7, GGTA1, CFD, FASTKD4, PLD1, RAPH1, TBX21, MORN1, SPACA6, ENTPD1, PRR11, STAT3, PPP1R10, TEF, SLC25A33, SNX30, MUTYH, C19orf12, TMEM67, LLGL2, ISG20, GUCY1A1, PLXDC2, RNF220, FRMD4B, GADD45B, SRGAP3, MAP2K2, PLEKHG3, DNM2, LACTB, GNA12, CD24, MILR1, ZNF365, FHAD1, GLUL, SLC6A8, C1QB, SLC38A12, CCSER1, DAZAP2, TUBA1C, CYTIP, CTTN, CIITA, ANXA2, MPP7, UQCRHL, ACSM3, PARP4, SLC17A9, WDR91, TGFA, DDX17, NDUFAF5, TRERF1, C11orf58, ACSL1, LIMS1, HEATR6, GORASP1, SLC35H1, SEPTIN9, PLEKHM1, ATP11C, MAGED1, CENPB, NUAK2, NEDD4L, ABHD5, BMP10, MAP3K10, SH3PXD2A, SLC31A2, CHD7, LRRC25, YDJC, SS18L1, METTL22, CDA, SLC25A35, UBASH3A, ATXN7L1, LITAF, KIF1B, JMJD6, SKI, GPR107, EDC3, TEX2, RPL22, GPR65, IFT54, HNRNPLL, FUOM, RIN3, SSRP1, H2BC18, TMEM184B, CDS1, HACE1, ARHGEF40, RGCC, MED18, EIF3H, CD44, SPATA13, ZDHHC23, SH2D3A, PPP1R15B, RNF123, EXOC4, MMADHC, ZNF875, FLVCR1, RNF144A, PDPN, FBXL5, KRT23, CXCL14, WDR41, DHX40, BTF3L4, SLC26A9, PLEKHN1, CLBA1, CUEDC1, KCNJ15, OCSTAMP, COMMD6, PPA2, CENPU, DDB2, RAC1, ATG101, CEP170B, SMIM3, EFCAB14, SH3BGRL3, PKM, NTSR1, LAPTM5, ZXDC, DMXL2, ZNF19, COTL1, TUBGCP3, SPRY2, CAPZA2, NCAPH, CXCL12, NUDT14, PELP1, LMNA, DGAT2, UBALD2, SPIN1, IRF2BP2, XRN1, ME3, THEMIS2, ATG5, CCR2, DRICH1, CIBAR1, TFAP4, TMEM143, GLTPD2, MED12, ZCCHC14, SIRPB2, COMMD4, SPRING1, RAB2A, H4C16, NBEAL2, MAP7D3, CMKLR1, NR1H3, ARAP1, TOLLIP, TUBB2A, FAM110A, S100A9, UBB, THADA, ENHO, DIABLO, ATP6V1H, TNS1, ING3, ARHGDIA, PSMC1, SLCO2B1, ITGB2, STK38L, TBKBP1, GAPVD1, SLC16A13, HAUS7, CCR1, CTSF, NIBAN1, SCRN1, GLO1, PHC2, HSPG2, TRAPPC10, XRCC5, APLP2, CEP68, CRISPLD2, SIK2, CHST14, MTARC2, SEPTIN4, UBE2Q1, SLCO4C1, SENP7, PDXDC1, UNC119, MRM1, PILRA, TUBGCP2, BANK1, SOX4, PPCDC, VWA1, SLC24A3, PIK3R5, NOC4L, GLIPR2, PITRM1, PLA2G6, SNX10, POLR3D, BCL9L, RNF4, GTF2IRD1, XRCC1, CACTIN, BASP1, RABGGTB, TNFRSF1A, STAG3, CSMD1, RAB3IP, DNAAF9, SLC15A3, ZCCHC2, NFIC, CYTH2, R3HDM4, KCNMB1, VPS37C, MBNL1, SH3TC1, MAPK13, S100Z, APOBEC3B, CCDC170, SMNDC1, UNKL, FTL, CRYL1, COL18A1, WDR25, RASA3, METTL9, NFKB1, WAPL, EMB, REST, AQR, P2RY1, DHX38, LASP1NB, ZFYVE27, ASRGL1, BLK, ATG4D, MICOS10, KMT2D, CA5B, MGAT4A, TMEM164, NR6A1, SLAMF8, SLC2A5, NCOA4, POU3F1, BCR, ZNF703, LAIR1, MTLN, TSLIG1, PPM1M, TBC1D2, ERGIC1, KLF11, PITPNM2, PCNX2, CDK19, INKA2, ZFP62, MEF2C, SLX9, IRGM, PPIAP40, GINS3, CHN2, SLC35B1, FERMT3, ABCB8, PTPRJ, EFTUD2, ATP6V0A1, MCM5, CUX1, XYLT1, CAPZB, RTN4IP1, TTLL3, CXCL10, ADNP2

Column: 12864_2023_9663_MOESM3_ESM.xlsx-lps6_6vslps24-expressed_nGene
Genes (222): JAG2, PAM, AIM2, ATG101, HDAC4, CCDC69, WDR25, DDIAS, SLC6A8, DTNBP1, NVL, H2BC18, NIPAL4, MT1A, SSH2, EPB41L3, DOCK2, PXN, MT1G, TOM1, DBF4, KIAA0753, TSPAN15, CD44, SMTNL2, PPM1H, NUP62, SMIM3, RNF4, XPO7, CTTN, JAK2, PPIE, CD82, ITGB2, ARHGEF10L, STIL, MORN1, SULF2, CD300LB, OSBPL5, UAP1L1, KCNMB1, SMNDC1, MCOLN1, ARMC9, STARD5, BCL3, TNFRSF10A, CUEDC1, TGM2, NRDE2, SYNGR2, IQSEC1, MAML3, SEMA6B, LIAT1, MAD1L1, FAM20A, STAT3, OGFRL1, HACE1, NOTCH2, DIRAS1, ZFP36L1, COMMD4, INPP5F, PMFBP1, EREG, PRKAG2, NCS1, SUGP2, MED18, RIMS3, ACTN2, DMXL1, PLEKHB2, PKM, ARID5A, LETM1, CACNB1, MT2A, THEMIS2, RAPGEF1, FAM20C, IFT27, STBD1, GSR, AAMP, FAXDC2, JAK3, ABCG1, FECH, KYNU, FRMD4B, TBC1D16, PTK2, GFRA2, CEACAM4, CLEC6A, CTSC, RPL13, DEMA1, CUX1, EHD3, ASAP1, PANX2, RETREG2, CTDSP1, AKAP13, TFB1M, H1-3, LBH, VWA1, NFKBID, RPN1, CNNM4, MDM4, MICAL2, PLXDC2, EDN1, TLCD3A, LY6E, FRS2, PPP1R3F, PGS1, NFIC, PTP4A3, DNAJB12, PXYLP1, SPINK1, RTN4R, ZNF219, C1QA, CAPZB, RFX8, RAI1, IFITM3, MT1F, RHBDD2, EIF1, RUNX1, TMEM51, PALD1, WDR41, SLC11A1, IMPA2, SCPEP1, DHX57, MRO, LMO2, MT1H, F11R, AZU1, IL10RA, DHRS4L2, MAF, MT1M, TAS2R41, MX1, NTPCR, MAPK9, SLC38A6, H4C12, XRCC5, PPARA, ARHGAP26, MED13L, BMAL1, WWOX, GRAMD1B, SDHC, C9orf43, PNKD, PPP1R7, MMD, BMAL2, STAU2, FHIT, XKR6, RCBTB2, CD300H, CDA, MT1E, KLF12, NTAN1, APLF, AGTPBP1, CST3, IFFO2, SLC25A37, IL4R, DSC2, DENND3, FEM1C, BTBD19, SLC2A1, PRR5, SAMD4A, CSF1R, MS4A4A, THNSL1, ITPR2, PRDM11, TNFSF15, RHBDF2, RFX2, WDR45B, H4C11, SMAP2, NUAK2, AURKAIP1, H4C6, NR4A3, WNT5A, SENP7, SLC41A2, PTPRE, SOCS3, NDP, MAP3K4, BATF
